Source: Rummagene, which extracts columns of genes from supplementary tables. Genes are given as human symbols even where the study used another organism, and not in the table's order.

Genes (10): ACO1, ACTB, ETFB, GSTM5, MCTS1, NAPA, PAK2, PRDX5, SERBP1, TUBA4A
Column: bio.2017.0099.nxml-Table-Gene_symbol
Caption: tested for expression of a specific gene employed an equal amount of cDNA template (**Table 3**)  Genes Tested by Polymerase Chain ReactionPAK2SERBP1TUBA4AACO1NAPAPRDX5ETFBGSTM5MCTS1ACTBCytoskeletal protein

Paper: PMC5906728
